Gene lists read by software from the paper's tables and supplementary files (Rummagene). Names were converted to human gene symbols, whatever the organism studied; row order is not kept.

Genes (2246): DCSTAMP, TMEM200A, RPS6KA3, MAPKAP1, FAM91A1, IQCE, ZNFX1, HDLBP, SERTAD1, MC1R, FGF1, AGPAT2, KIFC3, FCRLB, LAMP1, ABLIM3, TRIM25, CLVS1, MMRN2, CCN1, RHOBTB2, NUMB, ATP8B1, FKBP7, ANKMY2, BEND7, PIGK, PRRT1, ZFX, SDCBP, TOX2, HPCA, MALL, MBTPS2, GSK3B, RNF182, SMIM10, FAM120A, ABL2, CHRM2, TMEM47, ZC3H12C, VPS9D1, SYNC, DNAJC3, TNC, KRCC1, SRGAP2, RAB1B, TBX2, ADAM9, S1PR1, SDC4, NCOA6, SEMA6D, MYO7B, STEAP2, PSG9, GREM2, RB1, ENDOD1, MECOM, KIRREL3, CSGALNACT2, XYLT1, IL17RC, NTNG1, CPLANE2, ATP6V0E1, ALDH3B1, GPRC5A, CCN5, CCDC15, TMX3, TICAM2, ADCY7, CNST, FOXL2, MTSS2, FZD8, SASH1, LRRFIP2, GPSM2, PDGFRA, RAB32, HYI, RPS6KA4, OLFML2B, FBXO48, MICOS10-NBL1, PSG11, ASH1L, SMIM29, TSPAN5, PCDHGB7, AK3, IL13RA1, ACOX2, HMSD, MPRIP, ITPRIPL2, RETREG2, TIMP3, FKBP1A, AHR, CPEB1, HGS, RAPH1, TAGLN2, CD59, MAP6, MYLK, SFXN3, CKAP4, RASSF1, DSTYK, SEC23A, SLC25A51, PRR16, RIPK3, HSD3B7, FBRS, SNX6, PCDHGA7, FRMD3, TMEM120A, GDNF, DDX60L, PEA15, TOM1L2, P4HA3, ESD, PTGS1, SETD7, PPP1R18, DENND5A, NRP1, GBE1, FKBP15, TTLL7, ABCA5, SP140L, RBMS2, CTBS, GALNT10, TCHP, POLR3GL, CD109, ATP8B3, GALK2, GPR135, SLC35E4, RTN4, TFAP2C, CALCOCO2, TGFBR2, ADRB2, PRICKLE2, NAGS, SLC66A3, CRTC3, KRTAP2-3, IRAK2, FIP1L1, MGLL, STYK1, ADCY9, SCD5, MAPK1, COQ10B, PRCD, DCBLD2, IL36R, DHRS7, PGBD3, EIF5A2, TRAM2, ZNF800, ENC1, CPNE3, TFPI, ANXA5, CLIP2, ATOSB, TENM2, ACP7, IRX2, KANK2, NEK10, PLA2G5, ZNF497, SLC7A1, PHF20L1, SYNE3, LRP10, SANBR, MAP4, KIFBP, TREM1, DENND1B, FRMD4A, KLHL29, SIPA1L3, FBXO43, VGLL3, UBE2E3, TDRD7, TNRC18, TRIO, FHOD3, ACSS2, EVI2A, SMAGP, RIBC2, FAM107B, GPC1, ZEB2, GNG2, ZCCHC24, SNX19, MOXD1, STAT6, ARPIN, MMP10, SEC22A, DOK1, SPAG4, DNAH10, MINDY3, PRRX1, CLMP, ANXA1, TRAPPC1, ELK3, PLEKHG4, NGF, MEIS1, COPS7A, MED31, CORO1C, MTDH, TLN2, MYBL1, CLOCK, RRAGA, CDC42EP3, ACVRL1, FHIP2B, TRADD, BAD, FBXL3, TOR1AIP1, BROX, PCDHGB5, SCOC, CLCF1, P4HA2, IFIT5, MFSD1, PLD4, LRRC15, INIP, OPHN1, BLVRB, TBC1D23, TMEM17, JPH2, ARID5B, BMERB1, RHOBTB3, MVP, MAST4, NRSN2, B3GNT8, NBR1, PCDHGA2, RABEP2, PRXL2C, WASHC3, KIAA1549L, TENT5A, RAB7B, LATS2, ANAPC13, AK5, AXL, MED10, KNL1, IL7R, TLR4, CAPNS1, VEGFA, SERTAD2, LMNA, SHC4, NAALADL2, ALAD, PLOD3, GNG11, COPG1, PCDHGA9, ZMYND11, TUBGCP2, CDKN3, CENPI, PALM2AKAP2, MAP3K7CL, PDE7B, NPB, CPA4, PRKAG1, AAMDC, FAM241A, ABI1, SERPINE1, CARD6, FN3KRP, NXPH4, C5, SOS2, TAX1BP3, CAMK1, LIN54, GSDME, PCGF5, ZBTB4, SLC8A1, POGLUT3, NBPF10, PXDC1, METRNL, ERLEC1, MEF2A, FAM114A2, MAP3K6, EPDR1, RCN1, PLAC9, SZRD1, RTL8C, MEAK7, MSX1, PSD3, ARSI, MAN1A1, FURIN, SLC35B2, ARL4D, NCEH1, PHC2, C1GALT1C1, SH3BGRL3, AKT3, MT2A, TLN1, PTPN22, PMM1, PHKG1, MBOAT2, ABHD5, TMED5, HAND2, DLX1, RIPOR1, SLC35D1, ROCK2, CCR10, VPS29, ARLN, EVI5L, SNX7, SPACA9, DRAP1, CTSO, LMF2, FUCA2, RNASE4, FAIM2, DMC1, SYTL3, DOCK7, ANKRD42, AP2A2, PLXNA4, H2AZ2, PCDHGB1, APBB1, TIPARP, COPRS, CIC, CEP164, IL13RA2, BLVRA, TMEM50B, RER1, ZNF148, RABGEF1, CEP295NL, P2RX4, JCAD, TIMP1, PARP4, FZR1, INHBA, USP47, SP6, RFX8, SAMD9, PIEZO1, SPC24, FAM180A, F10, TBC1D2, NBPF14, SNX25, PLOD1, RASA3, CCDC107, TNIP3, KPRP, SHISA4, PERM1, SMIM3, MAFF, SPACDR, EFCAB14, MRC2, APOL6, PDIA5, SSC5D, ZNF654, SNX9, RIPK2, MPP4, CRYL1, SP100, STS, CMTM1, CAMKK1, SDCCAG8, TGFA, SIGLEC15, GLTP, STN1, WDR76, BCL7A, KCNK2, ABCA9, GSTO1, AMOTL2, CLDN11, STC1, CPTP, VIM, PACS1, CA5B, MET, SNTA1, NBEAL1, DRAM1, RBPJ, CTSZ, EEA1, TMEM107, C1QTNF5, FAM50B, CRISPLD2, SH3BP5L, LRRC46, DAB2, PRSS53, ABHD15, EMP3, TP53I13, ASF1B, IFITM10, DYNLT3, SLC31A2, JDP2, TXNRD1, NQO1, CRELD2, LIX1L, KIF23, PYROXD1, TBC1D9, GRAMD1C, SSX2IP, TMEM131, ABCA6, CTTN, LARP6, CITED2, CD99L2, COL6A3, ABHD2, SAMTOR, SPEG, TRAK2, ESYT2, BTBD6, MOB3A, MGAT1, POLR2L, GTF2IRD2, PDE4A, ITPKA, MDFIC, JUN, HLCS, CCDC191, SDF4, GOLM2, ZNF804A, SIM1, PRKD1, ZFYVE28, ADAMTSL4, MED13L, WNT2B, SPPL2A, OXR1, MYH9, TSPAN4, BDKRB2, KDM1B, SELENOM, KLF14, EPG5, BBS2, ARHGAP18, ITGBL1, COLGALT2, KLHL27, SHCBP1, DYRK3, MICAL2, ENG, DCLK2, SUMF2, RAB5C, CDC50A, IL16, SGIP1, TRAF6, STK3, GAS6, TUT7, BMPR2, CD68, NIM1K, CREBRF, EFHD2, C19orf12, LRP11, PRKACA, ERMAP, HIVEP3, ADGRG1, MEF2D, CFAP251, CEP15, NCS1, TGFBR3L, KLHL36, SOX9, CCNE2, NEXN, C5orf24, TBC1D19, ANXA7, VAMP4, SLIT2, NBL1, ACSL5, PLEK2, TMED7-TICAM2, TNFAIP1, BAG3, LHFPL6, ANGPTL4, SCP2, CPXM2, ADM, PHC3, MDGA1, BTN2A1, CEP55, PSG4, FOXJ2, MICA, SMAP2, FOXD1, TK1, NAA20, SCMH1, ITGA10, LPCAT2, UBE3B, TBX3, ACTR2, MILR1, GPAA1, SEC14L2, AOX1, PCDHGC5, HMOX1, CALHM2, COTL1, SLC1A1, CAMK2N1, ZMYND10, KCTD4, HELZ2, RFX2, ACTN1, PCYT1A, NIPA1, ANLN, PCDHGB6, BMP6, PRMT2, FNDC3B, HERC4, NSD2, GPR68, CCM2, LIFR, H6PD, FITM2, COMT, BEND6, SLC17A5, HBEGF, CSPG4, SOAT1, MT1E, GLCE, EVI5, REEP3, ANKRD2, ANKRD54, SCUBE3, ARHGAP1, ACSL1, ACTN4, LCE1F, BPNT2, RNF19A, ACE, PLCL1, PSG7, CALU, BTG1, CDKN2C, ELF1, MTPN, PITX2, TIPE3, TNFSF12-TNFSF13, SMAD6, NIBAN2, GNG12, SLC28A3, BNIP3L, CEP170, KRT15, EPGN, RAET1G, NSF, TRIOBP, ARPC5, SGTB, DTWD1, NAV1, MYO5A, EVA1A, AHRR, TIPE1, PICALM, EHD4, AP3S1, HSD17B11, CNGA3, TIGD6, PPP1R3D, TFAP2A, DCAF6, GRP, ADAMTS6, DUSP10, SMTN, ATP2B4, UBASH3B, MFRP, RNH1, RTL8B, FN1, RUSC2, TRHDE, STX1A, FLNC, UBE2Q2, TBX5, STOML1, CDK15, RNF24, RBFOX2, TGFB1, P2RY6, TTC3, ZBTB7A, SLC35F5, FOXL1, RABIF, SNPH, WIPF1, PML, CDCP1, MYO1C, MAML2, PRKAA1, RASA2, TGFBR3, F2RL2, RECK, IL12A, SMCO2, WDTC1, PTGER3, KRTAP1-1, NDE1, FAM120C, BCAR3, NR2F1, SAMD4A, NAALADL1, CUEDC1, GLIPR2, TNFSF13B, FRYL, JMJD6, PCDHGC4, TWIST2, NEK7, MYADM, MTCL2, SH3GLB1, COMMD8, IL6ST, GJA3, CCDC71L, ADD1, TXNDC15, LOXL3, PLEKHM1, SYNE1, ARF1, TPP1, RHCE, FUT8, CCP110, HOXB8, RAB3B, ARB2A, ZNF516, KDELR2, ABCB10, TBC1D5, MYBPH, AKAP11, ARHGAP22, ITSN2, HAS2, IKBKB, AGAP2, KDELR3, DOP1B, SLC9A9, POFUT4, GIT2, SMAD9, H1-0, SLC4A4, TRNP1, LTBP1, BCL2L1, SLC26A4, KRTAP1-5, TNFRSF12A, ATF6B, COPB1, SLC43A3, SPRED3, EHD2, SDC1, CAVIN3, SH3RF1, CPPED1, C9, GPER1, THBS2, DDO, EHBP1, SERPINB10, SEC31A, RUNX3, TULP3, SFT2D2, PLA2R1, PRNP, RHOG, SSPN, PXK, ZBTB41, DECR1, SMARCD3, OPCML, DOCK11, URGCP, CKAP2L, CCDC22, TCEAL1, JOSD2, BRI3, CAPN2, CAMK1G, HOOK3, FBXO16, ERCC5, MGAT4B, CAMTA2, JAK1, SERPINB2, CCDC200, ANTXR2, ALPK2, CEP128, TGFB1I1, CTF1, FGF14, CETN2, KCNJ15, CREB3L1, NTAN1, SPATA9, KRT7, BIRC2, PINK1, ASPA, PCDHGA6, EGLN1, PAG1, CDADC1, GPR161, PDCD6IP, PCDHGA4, GDI1, ATP11B, SRGAP2B, MSRB3, RIOK3, IQGAP3, SH2B3, NIPAL2, CC2D1B, STAG1, RIPK1, PIK3R1, ATP2B1, CNTNAP1, BACE1, CD99, NAB2, SIRPB1, CHPF2, POLH, IDNK, SAR1B, C1orf216, SLF2, TMEM171, LTBP2, EXT2, APCDD1L, SMARCA2, GLT8D2, STING1, SKA1, MBD2, GNS, STK17B, TGFBI, TBC1D10A, ZEB1, WDR47, TTLL11, MYL12B, MSRA, FMN1, OGFR, UBC, RNF213, HOXC9, PAPSS2, RRBP1, FAM111A, DPY19L1, C12orf75, HSPB7, CAPN1, HSPA12A, PLCXD3, TMEM156, CD47, HERC3, RIN3, PTGIR, GPR55, GBA1, FLT3LG, GTF2H5, STAMBPL1, STAM2, CCDC9B, IFI35, TGM2, MAPKAPK3, BTBD8, SYNM, DPP9, SLBP, NDNF, LRRC66, SEL1L, TUBB6, CBR3, TMEM263, SPOCD1, KCNQ5, NCSTN, HSPB1, NAAA, LRRN4CL, GOLIM4, TCF7, PTTG1IP, CMKLR2, ELFN2, QSOX1, FBXO33, SPOCK1, SLC35B3, ASAP2, PXMP4, ALCAM, P3H3, SLFN5, NID1, CTHRC1, BNC1, IFNAR1, ERRFI1, GNG10, GLUD1, SMIM14, TMEM184A, TAGLN3, PSG6, ATOX1, SERPINE2, RBM43, ABCC9, FHAD1, CAMK2D, ITGB1BP1, MAN2B2, CCR7, TAPT1, SCCPDH, B3GLCT, TMEM43, LYPD6, CDKL1, TP53INP2, FSTL3, PLEC, ASB8, RAB23, A4GALT, LAMP2, TINF2, SP110, ERO1A, ARHGDIA, SUSD1, BAALC, KIF13A, IKZF2, MAP4K4, CYBRD1, PDZD11, IRX5, TCEAL3, SAP30L, P4HB, KRT81, COL6A2, ADAMTS2, C11orf91, FYCO1, CAST, EZH1, RBL2, PRDM8, PIWIL4, DUSP14, ATP8B2, TADA3, SPAG1, PCDHGB2, PLAUR, FAM209A, NEGR1, NPR2, GAL3ST4, TMEM71, GEM, NEDD4, SRGAP2C, TRMT9B, BHLHE41, NIPSNAP3A, CDH20, PBK, CIB1, ACTR3, NR1D2, RTL3, RFTN1, SERINC3, TMEM255B, CLEC14A, MAVS, CYS1, ADI1, PBX3, EXT1, MTMR6, STXBP6, FLOT1, TMCC3, BCAP29, TEX30, TICAM1, HM13, IER3IP1, DLC1, CERCAM, KREMEN1, EVC, LCE2A, ADAMTS4, EVI2B, MALT1, NF2, ID2, CDYL2, TCEA3, SGCE, VASN, RCN3, CTSB, RCAN2, SERINC2, PRDM4, HOXC6, BORCS7, SGO2, NFATC4, NR3C1, CDA, GLRX2, TTC33, C1orf21, MPC2, INHBB, NENF, COL8A2, DKK3, CAPZA1, CCDC80, HOXC4, SLC39A13, KLF6, WDR1, INSC, KIF5B, DIAPH3, TWSG1, MYO9B, FHL2, CTNNAL1, MSN, RALB, SMURF2, LOXL2, LRRK1, PTPN18, RGS17, IFI44, HOMER3, SAMD3, PTPN21, TMOD2, MAPKBP1, ADAMTSL1, ALG14, ASPH, CTSL, RBM24, SPAG9, ZNF185, RELN, NFAT5, SOD3, KIAA1614, PPP3CC, AHNAK2, MEIS3, KIAA0513, LNX1, UEVLD, NIN, ADPRHL1, FOXQ1, TENM4, UBE2B, NRG2, SCARA3, USP53, B3GNT9, KCTD18, FAH, FYRD1, LY6K, FAM219A, IGIP, SHISAL1, NRN1, TPD52L2, LRP12, CAV2, MGST3, RMC1, ITGB1, SLC9D1, GNAI2, NIBAN1, ODF2, DTYMK, CCNDBP1, KCTD10, CRYBG3, HOXC8, KLHL41, POPDC3, NMT2, HOXB3, FST, NPR3, TGOLN2, SOCS5, PNPLA8, HGSNAT, TMEM119, PRRX2, FCRLA, EBF3, G0S2, FNIP1, CRACR2A, NABP1, FBLN7, JHY, WHAMM, RNF6, RIN1, NKX2-6, PAQR5, NRIP3, MELTF, MAMSTR, ZNF521, RAB14, TRIM68, DPF3, PKM, PAX3, SEC22B, RAB27A, NFIX, TBL2, STEAP3, MED8, SLC25A43, FAM20B, TUBB4B, REP15, LGALS1, PCDHGB4, VSIR, DNASE1L3, SNTB2, SYTL2, IRAK1, KMT2E, SIRPA, SCFD2, GOLGA2, ERI1, PSME1, ENOX1, TNFRSF1A, STIM1, TBC1D8B, RAB11FIP5, ZBED6, SERPINB7, MPP3, PRR5L, MCFD2, RP2, ERAP2, CFB, BTBD1, ADGRL4, FBLN5, ACKR4, CPNE7, GOLGA1, STEAP1B, SMAD3, ARHGEF6, MAP1A, KRTAP2-4, DCLRE1B, BCL7B, WNK4, MACIR, LAMB3, CALM2, DNASE1L1, RDH5, PDLIM2, CLN5, KCNIP3, LPIN1, PURA, WWTR1, KCTD7, ITPR3, IDS, FIGNL1, AGTR1, FNDC3A, DOCK5, SYNJ1, FILIP1L, MTSS1, CD248, RSU1, FSTL1, CCND3, PAX6, THRA, STX4, IFIT3, TPST1, ARHGAP29, MT1M, HLA-E, ANG, NT5DC4, IL10RB, ABHD14B, GPSM3, IL11, C1QTNF2, IFFO1, FBXL17, HOXB2, PPP3CB, ADAM8, APLP2, PSG1, ARL6IP5, TBXA2R, NOX5, P2RX7, RAD9B, COL8A1, STPG1, ZBTB38, TXNDC11, GIPC1, BCL2L2, TEX2, GBF1, TMEM54, RECQL, GLIS3, AP1M1, UBXN11, PCDHGA1, PPFIBP1, SIRT2, DDX60, TRAF3IP2, SH2D4A, FRMD6, TBC1D2B, FBXO8, PXN, NUDCD3, RNF14, CKLF-CMTM1, NLRP10, RIC8A, DSEL, SPRYD3, PPM1F, GRIA3, APPL2, PSG2, FJX1, GLIPR1, COPZ2, E2F7, MMP14, SNX1, OPTN, PDK1, RACGAP1, TMEM214, PCDHGA10, INPP4B, CLGN, OSTF1, CLIP4, SLC6A17, PLAU, MAB21L1, RGMB, CIT, ECI2, LACC1, RAC2, IGFBP4, LYPD6B, AHNAK, SRPX, ZNF395, TMEM87B, RETSAT, OGFRL1, SNX29, PCDHGA3, CDC42EP1, CCSER2, TIMP2, LOXL1, CDK19, CD274, PRKCA, ITGA5, FAM110A, NTF3, SCRN3, TEAD1, DLGAP4, SBDS, NEK6, MXRA8, GMPPA, IL24, ATOH8, STX2, POFUT1, SPRY2, TWF1, MPC1, CFAP54, ARHGAP21, AKTIP, FEZ2, IFI44L, FCHO2, INKA1, BICC1, PSD4, TPM4, NTSR1, ANXA2, LYSMD2, EBF2, SRGN, ARSB, SERPINB1, HOXC5, EHBP1L1, FOLR3, ARHGAP10, KY, AKT1, PLPP4, SAMD9L, TRPA1, TBX18, DDR2, NRG1, DEGS1, BCL2A1, RSPH3, DIRAS3, NIPAL3, NOTCH2, PARP3, PSG8, ECE1, OSBPL3, SMPD1, NUCB2, HCFC2, TMBIM4, CLXN, ANXA6, VAMP3, CDKN2D, SLC35G2, LYST, PVR, COL15A1, FPGT-TNNI3K, SLC2A10, INSYN2B, CHMP3, IL17RA, ANTXR1, PNPO, PHTF2, CAV1, P4HA1, GAS2L1, CIDEA, TESK1, CFAP299, HSDL2, LRRC32, DORIP1, KIAA1328, RHOA, DNMBP, ESM1, MXRA7, MAP2K3, DCK, KAT2B, CD151, CCDC82, PPP2R3A, PTPRQ, SLC22A4, ASAP1, PAMR1, BMP2K, AMOT, CSRP1, GANC, DCBLD1, LTO1, FOXD2, NR2F2, VANGL1, MIGA1, SSR3, SLC25A30, TNFRSF6B, SLC16A7, DNAJB4, CCDC89, GBP3, GALNT4, ILK, SERPINB8, PFKL, FMN2, HIPK3, PITPNM2, VPS13C, TNFRSF11B, FAM151B, TLR6, SLC37A2, SLC1A2, PDE4DIP, GOLGA3, TTL, UBL3, ACBD5, LAYN, DCTD, FAM89B, NAV3, EPOR, ST3GAL3, JRKL, ZNF367, IFNE, CANT1, PHLDA2, SLAIN2, DAZAP2, GHR, NMRK1, IGFBP3, PRKG2, ZBTB21, IL15RA, CYGB, CFH, DSCAM, SNX14, MAP7D1, SEC61A1, CRAT, SEC22C, KRR1, PI4K2B, RCAN1, ULK2, GMPR, RIN2, PAM, FAM161B, PRKAR1A, CPED1, CLEC2B, SLC25A24, A1BG, ENPP2, CCIN, MYEOV, ZNF536, MMP3, BIVM, AGA, UBA7, PLEKHA2, HPS1, MME, DUSP3, TMEM167B, HPCAL1, CCDC85B, HSPB6, ITGA2, SPIRE1, CD44, ZHX3, BMPER, SATB2, CCSAP, SRGAP1, VEGFC, CSF1R, TNFRSF10D, CSF3, TK2, RGS4, DRP2, ESYT3, PEX11B, DVL1, SUCLG2, C8orf48, EPAS1, TRPV2, TCF19, FAABTP, ITPRIP, FOXF2, PRC1, MAP3K5, INSIG2, IQGAP1, ADAMTSL5, CSMD2, POLK, PSMD2, UAP1L1, CNTN3, RNPEPL1, FAM120B, TEX261, SHOX2, GREM1, SPATA21, NBPF9, TFEB, ERAP1, ABCA8, CEMIP, SLC1A4, TBC1D20, PCDHGA8, PKIG, VKORC1, PCBP4, PIGV, GNA11, PPP1R3G, LPXN, PLAT, TCIRG1, ENTPD6, HOXC10, KATNAL1, MGARP, GALNT15, TRPC1, COL16A1, STARD8, PPM1M, UHRF2, AEBP1, EPS8, PARVA, LPGAT1, CRIM1, FICD, THAP10, CYB5R3, PPARA, TMX4, SGPP1, ACOT9, CTSS, ARF6, GNB2, RBL1, ATF7, OPN1SW, SYNJ2, MAGI3, OSR1, PDCD1LG2, MOSMO, DKK1, FKTN, FAM20C, ACSL4, TRIM55, SECTM1, SYNPO, KLF2, SLK, NFIC, CLIC1, GPNMB, SQOR, HIVEP2, ARSJ, SLC16A3, PPARD, S1PR3, THSD1, TBC1D10B, ADAMTS1, SGCB, RUNX1, ABCC3, CCDC92, ERLIN1, ARPC1A, EGFR, KCNS2, WIPI1, MAP3K3, FOXF1, TEF, CCDC74B, PLPPR2, TANK, MYH15, NR1D1, CREB3L2, DNAAF9, ITGB3, ARPC2, LDHA, MBNL1, PSG5, TCP11L2, TBC1D25, RHBDL2, RTF2, STX12, PCDHGC3, MEGF9, PLXNA2, PLXNA3, SGMS1, MYOF, TRPM4, RMDN1, DUSP18, HACD4, FGF5, CKLF, DDIT4L, SPA17, CUBN, ECM1, APBB1IP, WSB2, ZBTB47, IRAK4, ASL, ADCK2, BCL6, XYLB, CIMIP2A, XRN1, MBNL2, PCDHGA5, ARHGEF12, CTSA, TNIP1, HFE, PFKP, CCBE1, ZFHX4, HRAS, ASPM, ENTPD4, HECA, SURF4, ROPN1L, CORO2B, PTX3, FXR2, ZNF25, POU2F2, OSBPL6, TACC1, GTSE1, MLPH, RAP1B, CNKSR3, MAMLD1, NKX3-1, APOBEC3B, GALNT6, COL13A1, DNAJC25-GNG10, ATAD2, IKBKE, ITGA3, STEAP1, LRRC8C, RTP4, CD82, TYMP, PLOD2, PTGES, YIPF5, MRGPRF, PLA2G15, TMCO4, BAG2, CAPG, VPS26A, APPBP2, CEP57L1, ATL3, PDE1C, GPR180, PDE8A, FKBP1C, ARHGAP24, SLC14A1, GNE, CFAP20DC, PSCA, RRAS, GPATCH11, DENND3, SLFN11, SLC16A4, UHMK1, B4GALT1, POC1B-GALNT4, UTS2, CNTROB, IRF2, IVL, ARFGAP3, AGPAT3, GNB4, SERINC1, APOL3, UTP25, YY2, KRT34, TMOD3, ANPEP, PREX1, RASGRP3, LMBRD2, ULBP2, SYT11, DAP, PLIN3, SYDE1, HGF, CRLF1, GPR157, EHD1, STK17A, MYO9A, BMAL2, PCDHGA12, LYL1, CLTB, FPGT, HEXB, EDEM3, RASA1, DCTN3, PTGER4, PAPPA, PI4KA, CNIH3, OSGIN1, TMEM62, AP5S1, TANC2, ITGA8, TMBIM1, GBP1, PJA2, THBD, BBS7, AMPD3, HEG1, PHF19, MMP1, ST6GALNAC6, SEMA7A, CCND1, USP40, TPM2, MYL12A, TAF10, RAB2A, NLRP1, NEURL1B, PRTFDC1, ADRA1D, GABBR2, CEP112, ARPC1B, ETHE1, PIK3CA, DUSP5, RAB36, RGN, HERPUD1, TFPI2, BLZF1, IL1R1, TANGO2, EMILIN2, SLC10A3, AJM1, PRKCD, GON7, ZHX1, TCTA, MAFK, SRFBP1, TRIM6-TRIM34, DPYD, FAM168A, WDR31, SLC4A8, IL15, CATSPER1, NDEL1, CAT, MEGF6, ARHGEF28, ELL2, PHF11, BIRC3, ANKRD13A, IRX1, CPLANE1, FGF7, RAP1A, GLE1, SMG9, C11orf68, TSC22D4, DIPK1A, VPS35, MITF, TRPC3, IL33, TCAF2, PRKCE, SCN1B, RELA, CYP4V2, MYOZ2, SLC38A10, TXNDC5, RAP1GDS1, ERFE, NPHP3, EHHADH, TBC1D12, MR1, ANXA11, AKAP6, DHX58, CYLD, GBP2, SLC41A2, ENTPD5, C9orf40, CYB561D1, PTGFR, BEAN1, SHANK1, CCDC85A, SGCA, TOR1B, FOSL1, TNFRSF1B, CBFB, SMC4, SLC2A4RG, ZNF518B, SLC9A7, RHOC, TMEM9B, DUSP1, LRP1, PTGER2, TTPAL, VAMP5, PPP1R11, MYL6, CLIP1, OSTM1, SEMA3C, OAS3, NAGK, DMRT2, PLP2, NDP, CTIF, STARD5, KCNMA1, SRXN1, POLE4, RND3, SH3KBP1, PPDPF, PHETA2, EMP1, LNPK, SLC25A46, GAS2L3, ADTRP, SNX3, CCNG2, RRAGC, PER3, CEBPB, GPR155, CD63, IFIT2, MYDGF, ADIRF, BDKRB1, ITPRID2, SEMA4F, COMP, PCNX4, HS3ST3B1, NDRG1, PTPN14, VDR, ALPK1, CNEP1R1, PRSS3, TAOK3, PCDHGA11, TCTN2, FCHSD2, C2CD2, CAVIN1, TBC1D9B, GINM1, PLEKHN1, FAM114A1, EDEM1, ADRA1B, EFEMP2, TRIM8, AAK1, UAP1, PPP1R15A, TOMM34, GPR4, RAB7A, DTX3L, PRKAG2, STARD13, BCL7C, SCML1, HOXB6, XAF1, SHROOM1, MATN2, MSANTD3, PEX11A, SELPLG, HOXB5, FAM47E-STBD1, GCLM, CDC27, GNGT1, HTRA1, LETM2, PODN, XRRA1, ELOVL1, KIF7, NRGN, VSTM4, ALDH1A3, BBS5, TSPAN10, HS3ST3A1, PLS3, CIITA, LOX, COXFA4L3, SCYL1, STX7, LNPEP, NAGA, FAP, RAB31, ADK, BTBD9, BNIP3, CEP41, CENPB, TMEM185B, UACA, SLC20A1, CAP1, MYO1B, LCE1E, CKAP2, SCARB2, SKAP2, LRRK2, OSBPL5, CALHM5, CATSPERE, SH3TC2, PSMB9, APBA1, TNFSF12, CDK17, ZFP91, ERCC6, DOK5, IL4R, NEK11, IRX3, IKBIP, TRIM56, GALNS, TNS1, CXCL12, SRPRA, UFM1, MMUT, PRLR, DOCK10, DYNC1I2, AP1S1, METRN, SNX15, MYPN, SNAP29, SSTR1, PDLIM5, LIMA1, IRS1, ZDHHC2, DMXL2, CYTH3, ERGIC1, CD164, CPD, CFL2, KCTD9, AK1, SUN2, SBSN, IL33R, CXCL8, VIT, ERGIC2, TMEM50A, MOK, ROBO4, TMEM106A, PARP10, LMO7, CLEC11A, ANO3, HP1BP3, CASP4, CMPK1, FAM167A, FLNA, MMP12, SSH1, POMGNT1, SORBS3, SPSB1, ERBIN, NAGLU, PCDHGB3, RBMS1, CASP7, SRPX2, C3orf18, MAPK3, IL17RE, IFNGR2, DDAH1, KCNN4, MGAT2, LRRC57, RASSF8, NHLRC1, LCE1D, RNF11, VEGFB, ABI3BP, CAB39L, CNRIP1, TMEM127, JAK2, NT5E, NUF2, ZSCAN20, AMFR, DENND4A, STXBP5, CBX7, PITRM1, ARHGAP11B, PRADC1, NECAP2, MSRB2, SHOC2, CA12, GLIS1, CUL4B, USP12, ARL2BP, HTR2A, CCDC93, SNX21, SNAI2, OGDH, RALGPS2, FBN1, PTP4A2, RAB22A, EFCAB5, ZYX, C2CD2L, ADAM12, ZNF575, PIGT, MANEA, GRAMD1B, SACS, ELF4, MORC4, TRIP11, JAM3, DNAJC13, NFASC, TRPC4, SPRYD7, SLC49A3, NTM, EVA1C, VEPH1, TMF1, KCTD21, APOBEC3A, BIVM-ERCC5, ARHGEF17, WNT5B, FZD6, PIGB, PERP, ACOX3, FOXC2, XDH, MKI67, TEX264, CD22, TRIM3, C6orf89, TMEM158, MFSD6, PPP1R9B, TRIM34, TERF2IP, ATP9A, TRAF3
Column: elife-71624-supp3.xlsx-Temporarily_downregulated-Gene
Caption: genes and persistently expressed (414 genes), respectively (Figure 2B, Figure 2—figure supplement 1B and **Supplementary file 3**)  The lists of fibroblast genes that were identified to either temporarily downregulate, temporarily upregulate or persist in their expression during MPTR

Paper: PMC9023058 (part 1 of 3)
